Paper: PMC8766575
Gene lists read by software from the paper's tables and supplementary files (Rummagene). Names were converted to human gene symbols, whatever the organism studied; row order is not kept.

Column: 42003_2022_3011_MOESM6_ESM.xlsx-Sheet1-Gene_name
Caption: brain tissue is a back-splicing process, where a 5′ splice donor joins an upstream **3**  Supplementary Data 3
Genes (958): AASS, AATF, ABCC4, ABCD3, ABHD2, ABI2, ABL2, ACACA, ACADM, ACAP2, ACBD6, ACER3, ACP6, ACVR2A, ADAM22, ADAMTS6, ADCY8, ADGRB3, ADGRL3, ADGRV1, ADPGK, AEBP2, AFF1, AFF2, AFF4, AFTPH, AGK, AGTPBP1, AHI1, AK9, AKAP10, AKAP9, AKT3, ALMS1, ALS2, AMY2B, ANK3, ANKAR, ANKIB1, ANKRD13C, ANKRD17, ANKRD26, ANKRD28, ANKRD36C, ANKS1B, ANO4, AP1G1, APBB2, APC, APLF, APPL1, AQR, ARAP2, ARB2A, ARCN1, ARFGEF2, ARHGAP10, ARHGAP12, ARHGAP32, ARHGAP5, ARHGEF12, ARHGEF7, ARID1B, ARID2, ARID4B, ARIH1, ARL13B, ARMC2, ARMH3, ARPP21, ASAP1, ASH1L, ASPH, ASXL1, ATAD1, ATAD2, ATAD2B, ATE1, ATF6, ATF7IP, ATG7, ATM, ATP2C1, ATP5F1C, ATP8A1, ATP8A2, ATP8B4, ATP9A, ATP9B, ATRNL1, ATXN10, ATXN2, ATXN7, AUTS2, B3GLCT, BACH1, BANP, BAZ1A, BAZ1B, BAZ2B, BBS9, BBX, BCLAF3, BDP1, BICRAL, BIRC6, BMAL2, BMP2K, BMPER, BMPR1B, BMPR2, BPTF, BRAF, BRAP, BRD10, BRWD3, BTAF1, BTBD10, BTBD7, C2CD5, C2orf42, CACNA2D1, CACUL1, CAMSAP2, CAPRIN1, CARF, CARMIL1, CARNMT1, CBFA2T2, CCAR1, CCDC146, CCDC66, CCDC88A, CCDC91, CCSER2, CCT2, CCT3, CDC14B, CDC27, CDC42BPA, CDC73, CDH20, CDK13, CDK14, CDK8, CDYL, CEP112, CEP128, CEP192, CEP350, CEP70, CEP85L, CEP95, CERS6, CHD1L, CHD2, CHD6, CHD7, CHD9, CHM, CKAP5, CLASP2, CLEC16A, CLIP1, CLIP4, CLNS1A, CNKSR2, CNOT1, CNOT10, CNTRL, COG2, COP1, CORO1C, CPLANE1, CRB1, CREBBP, CREBRF, CRKL, CRPPA, CSE1L, CSGALNACT2, CSMD3, CSPP1, CTC1, CTCF, CTNND2, CUL2, CUX1, CWC27, CWF19L2, CYFIP2, CYP2U1, DAP3, DCAF17, DCLK1, DCLK2, DCUN1D4, DDX17, DEK, DENND1A, DENND1B, DENND2A, DENND4A, DENND4C, DENND5A, DENND5B, DENND6A, DGKB, DGKH, DGKI, DHTKD1, DHX36, DLG1, DMD, DMXL1, DMXL2, DNAAF11, DNAAF9, DNAH7, DNAI4, DNAJC1, DNAJC3, DNAJC6, DNM3, DOCK1, DOCK11, DOCK3, DOCK4, DOCK7, DPP8, DPY19L1, DPYSL2, DSCAM, DTNA, DYM, DYNC2H1, ECPAS, EEA1, EGLN1, EHBP1, EIF4G3, ELF2, ELMOD3, ELP3, EMC2, EML5, EMSY, EPB41L2, EPB41L4A, EPB41L5, EPS15, ERBIN, ERC1, ERC2, ERCC6L2, ERMARD, ETFA, EVI5, EXOC2, EXOC5, EXOC6, EXOC6B, EYA3, EZH2, FAF1, FAM117B, FAM120A, FAM120B, FAM135A, FAM13B, FAM169A, FAM193A, FAM228B, FANCL, FARP2, FARSA, FASTKD1, FAT1, FAT3, FBXL13, FBXL17, FBXL20, FBXL5, FBXO7, FBXO9, FBXW4, FBXW7, FBXW8, FCHO2, FCHSD2, FER, FGD4, FGGY, FIP1L1, FKBP8, FMN2, FNDC3A, FNDC3B, FNIP1, FOXN2, FOXP1, FRY, FRYL, FTO, FUT8, GAB1, GABPB1, GALK2, GALNT13, GDAP2, GIGYF2, GKAP1, GLCCI1, GLIS3, GMPS, GNAO1, GNAQ, GNB1, GNB4, GOLGA4, GOLM2, GON4L, GOSR1, GPATCH2L, GPBP1, GPBP1L1, GPHN, GPR137B, GREB1L, GRHPR, GRIA1, GRID2, GRK4, GSK3B, GTF2I, HABP4, HACE1, HACL1, HAT1, HDAC9, HDGFL3, HEATR5A, HEATR5B, HECTD4, HECW1, HECW2, HERC1, HERC4, HERPUD2, HFM1, HIBADH, HIF1A, HIPK2, HIPK3, HMBOX1, HNRNPM, HP1BP3, HPS5, HTT, HUWE1, HYCC1, HYDIN, IBTK, ICA1, ICA1L, IDE, IFT46, IFT74, IFT88, INO80, INTS2, INTS8, INTU, IPO11, IQCK, ITCH, KANSL1, KAT6A, KAT6B, KATNAL1, KATNAL2, KCNH1, KCNMA1, KCNN2, KCNT2, KCTD3, KDM1A, KDM4B, KDM4C, KDM5A, KDM7A, KHDC4, KHDRBS1, KIAA1549L, KIF3B, KLHDC1, KLHL2, KLHL24, KLHL8, KMT2A, KMT2C, KMT2E, KMT5B, KPNA5, KPNB1, KRIT1, KTN1, L3MBTL4, LARP1B, LARP4, LDLRAD3, LIFR, LMBR1, LMTK2, LONP2, LPAR1, LPGAT1, LRBA, LRCH3, LRP1B, LRPPRC, LUC7L2, MAGI1, MAGI2, MAN1A2, MAN2A1, MANBA, MAP2K4, MAP2K5, MAP3K1, MAP3K5, MAP4K3, MAP7, MAPDA, MAPK1, MAPK9, MARK1, MARK3, MARK4, MBOAT2, MCCC1, MCF2L2, MCTP1, MDGA2, ME2, MED1, MED12L, MED13, MED13L, MEIS3, MERTK, METTL3, MFN2, MGA, MGAT5, MIA2, MIB1, MIER1, MINDY3, MIPOL1, MKLN1, MLIP, MLLT3, MNAT1, MPHOSPH9, MRE11, MRPS35, MSH3, MSRA, MTA3, MTDH, MTHFD2L, MTM1, MTMR3, MTMR7, MTO1, MTR, MTUS1, MVB12B, MYCBP2, MYH10, MYO16, MYO5A, MYO9A, MYO9B, MYT1L, N4BP2L2, NAA16, NAA35, NAB1, NADK2, NALCN, NAP1L4, NAPB, NARS2, NAV2, NAV3, NBAS, NBEA, NBEAL1, NCKAP1, NCOA1, NCOA2, NCOA3, NCOA6, NCOR1, NCOR2, NDRG3, NDST3, NDUFA10, NECTIN3, NEDD4L, NEK1, NEK9, NEMF, NF1, NFATC3, NFIB, NFKB1, NFX1, NIN, NIPBL, NIPSNAP2, NLGN1, NLK, NPAS3, NPAT, NPEPPS, NRXN1, NSD2, NSD3, NTRK2, NTRK3, NUP133, NUP155, NUP42, NUP54, NUP98, OGA, OGDH, OMA1, OPHN1, ORC5, OSBPL11, OXNAD1, PAK1, PAK3, PALS1, PAN3, PANK3, PAPSS1, PARD3, PARD3B, PARG, PARN, PARP8, PATL1, PBRM1, PCCA, PCM1, PCMTD1, PCNX1, PCNX2, PCSK5, PCSK6, PDCD11, PDE4B, PDE8A, PDS5A, PEAK1, PEX1, PHACTR4, PHC3, PHF20, PHF21A, PHIP, PHKB, PHLPP1, PIAS1, PICALM, PIGN, PIK3C2A, PIK3C3, PIKFYVE, PITPNB, PKD2, PKN2, PLEKHA5, PLEKHM2, PLEKHM3, PLOD2, PLPBP, PLPP4, PMS1, PNN, POLI, POLN, PPA2, PPFIA1, PPHLN1, PPM1B, PPP1R12A, PPP2R2B, PPP3CB, PPP4R1, PPP4R3A, PPP6R2, PPP6R3, PRDM2, PRDM5, PREX1, PREX2, PRIMPOL, PRKACB, PRKCA, PRKDC, PRMT3, PRMT5, PSD3, PSMA7, PSMB1, PTBP3, PTK2, PTP4A2, PTPN12, PTPN13, PTPN4, PTPRA, PTPRM, QKI, QSER1, R3HDM1, RAB2A, RAB3IP, RAB6A, RAB7A, RABEP1, RABGAP1, RABGAP1L, RAD23B, RALGAPA1, RANBP2, RANBP9, RAPGEF2, RAPGEF6, RARS1, RBBP8, RBL1, RBM23, RBM26, RBM33, RBM39, RBM6, REEP1, RELL1, REPS2, RERE, REV1, REV3L, RFC1, RFX4, RHBDD1, RHEB, RHOBTB3, RHOT1, RIC8B, RICTOR, RILPL1, RIMS1, RIMS2, RLF, RNF10, RNF13, RNF138, RNF144A, RNF169, RNF180, RNF19B, RNF216, RNF38, RNGTT, ROBO1, ROCK1, RPAP2, RPRD1A, RPRD1B, RPRD2, RPS6KA6, RPS6KC1, RRAGD, RSF1, RSU1, RTN4, RUFY2, RUNX1T1, RYK, SAFB2, SAMD4A, SANBR, SATB1, SATB2, SBF2, SCAF11, SCAF8, SCAP, SCAPER, SCFD1, SCMH1, SCN8A, SDCCAG8, SDF4, SEC24A, SEC31A, SEC63, SENP1, SENP6, SETD2, SETD3, SFMBT1, SFMBT2, SGMS1, SH3D19, SH3GL3, SH3GLB1, SHOC2, SIPA1L1, SIPA1L3, SKIL, SLAIN1, SLAIN2, SLC15A4, SLC25A26, SLC2A13, SLC30A6, SLC30A7, SLC33A1, SLC35D2, SLC35F5, SLC37A3, SLC38A1, SLC38A9, SLC44A1, SLC4A4, SLC4A7, SLC8A1, SLK, SLMAP, SLTM, SMAD5, SMAP1, SMARCA5, SMARCC1, SMC3, SMCHD1, SMG1, SMYD3, SNTG1, SNX13, SNX14, SNX25, SNX27, SOBP, SORBS1, SOS2, SOX6, SPAG16, SPAST, SPATA7, SPECC1, SPEN, SPG11, SPIDR, SPIRE1, SPPL3, SRBD1, SSBP2, SSH2, ST7L, STAG1, STAM, STAMBPL1, STAU1, STAU2, STK33, STK39, STRBP, STRN, STRN3, STX6, STXBP4, STXBP5, SUCO, SUMF1, SUPT3H, SUSD1, SYNE1, TADA2A, TAF2, TAMM41, TANC1, TANC2, TAOK1, TAOK3, TASOR, TAX1BP1, TBC1D1, TBC1D12, TBC1D14, TBC1D5, TBCD, TBCEL, TBCK, TCAIM, TCF12, TCF4, TDRD3, TENT2, TEX9, TFDP2, THADA, THOC2, TIMMDC1, TLK1, TM7SF3, TM9SF3, TMCC1, TMEM116, TMEM131, TMEM138, TMEM165, TMEM181, TMEM232, TMEM245, TMEM50A, TMEM87A, TMOD2, TMOD3, TNFRSF21, TNIK, TNKS2, TNPO1, TNPO3, TNRC6B, TNRC6C, TOGARAM1, TOP1, TPP2, TPST1, TRHDE, TRIM2, TRIM24, TRIM33, TRIP11, TRIP12, TRMT11, TRPC1, TRPM7, TRPS1, TRRAP, TRUB1, TTBK2, TTC28, TTC3, TTC39C, TTLL5, TTLL7, TUBGCP3, TUSC3, TUT4, TUT7, TXNDC16, UBA2, UBAC2, UBAP2, UBE2D2, UBE2Q2, UBE3A, UBE3C, UBE3D, UBE4B, UBQLN1, UBR2, UBR3, UBR5, UBXN2A, UBXN7, UGGT1, UGGT2, UIMC1, ULK2, UNC13B, UNC79, UNC80, UPF2, UQCRC2, URI1, USP25, USP3, USP32, USP33, USP34, USP42, USP45, USP54, UTRN, VAMP3, VEZT, VMP1, VPS13A, VPS13B, VPS13D, VPS35L, VPS37A, VPS8, VRK1, VWA8, WAPL, WDFY3, WDPCP, WDR17, WDR7, WRN, WWC3, XPO1, XPO5, XRN1, XRN2, YAF2, YME1L1, ZBTB20, ZBTB35, ZC3H7A, ZCCHC7, ZDHHC20, ZDHHC21, ZEB1, ZFR, ZFX, ZFYVE16, ZHX3, ZKSCAN1, ZMYM2, ZMYM4, ZMYND11, ZMYND8, ZNF148, ZNF236, ZNF418, ZNF451, ZNF483, ZNF532, ZNF577, ZNF608, ZNF638, ZNF827, ZSWIM5, ZSWIM6, ZZZ3
